Source: Rummagene, which extracts columns of genes from supplementary tables. Genes are given as human symbols even where the study used another organism, and not in the table's order.

Genes (9): CA5A, CA7, CA3, CA4, CA9, CA5B, CA1, CA2, CA12
Column: fnagi-13-772278.nxml--CA_isoform
Caption: protective to the NVU, and the role of these enzymes should be further investigated. **Table 4**  CA isoforms in CNS and cerebrovascular pathologyCA-ICA-IICA-IIICA-IVCA-VACA-VBCA-VIICA-IXCA-XII

Paper: PMC8635164
